Paper: PMC4396071
Gene lists read by software from the paper's tables and supplementary files (Rummagene). Names were converted to human gene symbols, whatever the organism studied; row order is not kept.

Column: 13287_2015_2_MOESM1_ESM.docx-0-Symbol
Genes (29): ABCG2, ACAN, ADAR, ALDH1A1, ALDH2, ALPI, APC, ASCL2, AXIN1, BGLAP, BMP2, BMP3, BMP4, BTRC, CCNA2, CCND1, CCND2, CCNE1, CD4, CD44, CD8A, CD9, CDC42, CDH1, CDH2, CDK1, CDX2, COL1A1, COL2A1

Column: 13287_2015_2_MOESM1_ESM.docx-1-Symbol
Genes (33): COL9A1, CTNNA1, CXCL12, DHH, DLL1, DLL3, DTX1, DTX2, DVL1, EP300, FGF1, FGF2, FGF3, FGF4, FGFR1, FN1, FOXA2, FRAT1, FZD1, GDF3, GJA1, GJB1, GJB2, GSK3B, HDAC2, HRAS, HSPA9, IGF1, ISL1, JAG1, KAT7, KAT8, KLF5

Column: 13287_2015_2_MOESM1_ESM.docx-2-Symbol
Genes (31): KRT15, LIN28A, MME, MSX1, MYC, MYOD1, NCAM1, NEUROG2, NOTCH1, NOTCH2, NUMB, OCLN, PARD6A, PDX1, PPARD, PPARG, RB1, S100B, SHH, SIGMAR1, SNAI1, SNAI2, SOX1, SOX2, TBX2, TBXT, TERT, TGFB1, TUBB3, TWIST1, TWIST2
